Paper: PMC11876588
Gene lists read by software from the paper's tables and supplementary files (Rummagene). Names were converted to human gene symbols, whatever the organism studied; row order is not kept.

Column: 41598_2025_87614_MOESM6_ESM.xlsx-Sheet1-Table_S1_The_common_genes
Genes (30): S100A8 VSIG4 WFIKKN1 DUSP5 CNGB1 INCA1 GYG1 S100A9 KLF14 ASB2 PFKFB2 CA4 ZNF366 S100A12 ZNF225 SUSD4 ZDHHC19 SH3PXD2B SMPD3 IAH1 CD177 SHOC1 CA1 NHLRC2 CST7 MCEMP1 TMEM45A ZNF765 SLC5A9 PFKFB3
